Paper: PMC5467493 (part 3 of 4)
Source: Rummagene, which extracts columns of genes from supplementary tables. Genes are given as human symbols even where the study used another organism, and not in the table's order.

Column: MOL2-11-696-s010.xlsx-Supp_Table_8-Supplemental_Table_8_Complete_list_of_genes_that_have_AcH3_bound_to_the_promoter
Genes (2423): CACYBP, TRA2A, COIL, SMC2, URGCP-MRPS24, METAP2, PABIR2, ENAH, LIMK1, F2RL1, SEC24C, BUB1, C1orf56, BTAF1, CEP85, TRIM41, ZNF570, RSRC2, PTCD3, ARL6IP1, USP1, RBL1, ZC3H18, GALNT2, RPUSD3, B4GALT3, THAP8, DUSP23, ZNF230, MAN2A2, ACBD5, BAG5, TXN2, PPRC1, HMCES, ZNF688, YBX1, PPIL2, ZYG11A, SLC7A5, NOTCH3, SS18, OPHN1, FAM234A, PTPN23, WDR55, NT5C3A, FAAP24, POLR2I, WDR12, SOAT1, PTPN14, NFKBID, DHRS7B, ADGRF3, DHX30, ANO3, TSLIG3C, PLEKHA5, MGA, RHBDD3, MRPL40, NR2F2, MC1R, VPS33A, SNUPN, DNAJC12, CLNS1A, SENP1, CDK2AP2, TAF6L, PGD, SHOC1, FKBP2, AURKB, MAP2K5, SCRN1, SLC4A7, ANXA2, ELMO2, GOLGA8M, CERS2, FCRLB, SIRT2, IVD, AFG1L, SSRP1, ALG8, SMARCC1, RMDN2, BUB1B, USP47, NOL7, LARP1, TJP1, ACSF2, SLC3A2, MLKL, TRMT1, PLBD1, SEC22C, TRAF6, IPO7, TSLIG3B, TIMM8A, MOSMO, SAFB, FANCL, FANCI, KMT5A, STK38L, AMBRA1, RWDD1, COPZ1, GLIS2, HACD3, ACOX1, SLC25A28, COX8A, GNG7, JADE2, HELLS, ZMYM5, RPL23A, PRPF38B, OPA3, TBC1D32, NECAB3, PCBP1, PSENEN, METTL4, LRFN3, CDCA8, MAN2C1, TAF12, ACAD9, COPS2, P4HB, LSM4, KIAA0319L, VRK2, CTF1, JTB, PRR14L, KIF18B, SAE1, CANX, MAPK1, DEGS1, LTO1, NOD1, USP48, MRPS10, MIB2, POTEE, PARP6, SNX1, MMS22L, H2AJ, NOP58, B4GALNT4, CCNT2, KNL1, SMIM13, FNBP4, FXYD7, SGF29, BOLA3, SGMS1, ABI2, NFIC, METTL18, SNRPG, COXFA4, NEU3, HOXB4, UQCR10, STT3B, UCHL5, CRKL, RPS14, HAUS8, POFUT1, AMMECR1, MTFR1L, DSCC1, METTL23, GPATCH8, STIL, DPP3, ACTN4, HERC2, PPP4R3A, ANP32A, SELENOW, NDC80, BLOC1S3, UBE2L3, IDNK, SNRPA1, NFKB2, ACTB, LEO1, DNAJB12, FAM217B, PIGU, FOSB, EIF4G2, SLC48A1, ZNF518A, CAP2, TMEM128, ZFP82, TMEM91, MON1B, PHLDB3, PPP1R10, SFXN4, VPS18, TMEM179B, RPRD2, PRDX1, SLC60A2, HERC1, CCDC142, H4C5, GEMIN7, WDR83, ARNT, RNF34, HNRNPF, FADS1, DDB1, H4C16, PGAM1, ARHGEF1, ADIPOR2, ST13, TPBG, GLYCTK, TTC9C, RPS15A, ROCK1, TRMT2B, ZNF629, PRDX6, LY75-CD302, RPS12, VPS45, RARG, TMEM134, DMAC2, MPC2, MASTL, METTL2A, EMILIN2, MED30, BCL6, SPRTN, EML4, TAF6, MTREX, ENO1, HERC4, ZNF410, TCAIM, PRPF8, OTUB1, ATP5MC3, RCOR1, LHX4, TOM1L2, SPINDOC, NDE1, MIA3, PLEC, SPRED2, RAB3GAP1, ZNF74, PLEKHG2, KBTBD4, BRAT1, CD164, GLYR1, WDR81, PHKG2, ZNF462, RSL24D1, ACTRT3, SATB2, BRD8, MCRS1, GSG1, CFLAR, IDE, ZNF296, BORCS8-MEF2B, GNL2, CDCA3, KIRREL1, LIN37, TRAPPC6A, TMCO6, DLL3, ATP6V0E1, HES1, TM9SF4, RPS3, ATAD2B, SCAMP3, RAD52, THEM4, H4C1, VPS29, MPHOSPH6, AIMP2, ARL6IP4, TMEM80, PALB2, NOP16, NCBP2, CNN2, FNDC3B, TRIM37, PRDM11, LMNA, SF3B1, VHL, SPSB2, METTL25B, TNPO2, CCDC6, SRL, MFAP1, DNTTIP2, CAPN15, BAK1, GPR137, AKAP8L, OGG1, SNX33, AKR1A1, PTRH2, SAMD4B, ZNF689, ATG101, CBFA2T2, SIMC1, GALNT10, MLEC, BCL10, ANGEL1, CCZ1, IRAK4, PYCR2, APOM, PROB1, SLC2A3, RNF216, NFKBIE, RUFY1, OAZ2, EME1, RPL22L1, ITCH, AAR2, ACTMAP, COP1, CDK11A, SAMM50, USP44, CCM2, MRPL32, ZNF507, CSE1L, SMG7, PKM, WDR74, ANAPC4, ABL1, ZNF48, SENP6, TP53, DDX41, TRIM69, ZNF354B, NMT1, BZW1, SNRPD3, MTF1, KAT6B, USP34, ZNF181, REX1BD, LSM7, KAZALD1, LRP8, ABHD17A, ILF2, SLX4, C1orf35, PROSER3, FKBP9, SYNPO, IARS1, MPL, EPN2, WDR24, DLX1, HNRNPH1, PRRC2C, TOMM5, PFDN2, HEXIM1, TSEN15, PNISR, PIGB, NPEPPS, ACTN1, RAB24, KCNN4, RAPGEF3, TRIM59, EMC7, RAP1GAP2, ATF6, CLTC, SERPINB9, UHMK1, MYSM1, GTF2H1, ESPL1, LDHA, PMF1-BGLAP, FOXN2, PSMD1, TXNRD2, LRRC8D, CORO7-PAM16, SBF2, C2orf69, ASB3, XTBD1, IFITM3, TMEM267, BROX, DCTN1, TRAPPC4, RBM6, ATG16L2, GEMIN5, RNF168, BIRC6, TCHP, PAK4, QRICH1, SLC61A1, ZSCAN26, OSTM1, FDXR, ZNF251, DDX47, ANAPC15, AKT1S1, LTBP4, RFX1, SPAG9, EEF2, SWT1, BCL2L1, ZFP91, ZNF280D, SMG1, TECR, NUMBL, MRPL35, TRMO, HADHA, ODAD1, CTTNBP2NL, DPP8, ASXL2, TMEM43, KIF21A, UBR4, SIPA1L3, NINJ2, DHX35, LZTR1, NDUFB9, PVR, CYP20A1, SF3B4, PTPMT1, CGGBP1, CCDC34, EXOSC10, FEM1B, ITPKB, NVL, UGP2, DEDD2, SEPHS2, SRA1, FZR1, SERPINE1, SYVN1, CKS1B, UBTD2, CENPA, MCM9, ATP1B1, ZNF184, RCN1, PRELID1, ZZZ3, UBE4B, H2AC4, ZNF573, SLC39A1, PSRC1, MB21D2, GLUL, AKT2, AP1M1, TUBB3, COQ5, FUS, DCLRE1C, ARPC5, STX6, GON4L, PIK3CD, CORO2A, SLC25A14, PPP1R13L, TSEN2, TIMM13, MAP4, RAE1, ZC3H7A, H2AC8, GGA3, SMARCAL1, WASHC1, TRIP4, TMEM17, ACBD3, AXL, UBE2R2, PIP5K1A, AVL9, ZCRB1, ARHGAP11A, RPS11, NBPF4, FLYWCH2, PRDX5, MDN1, BCL7C, ZNF30, RAB10, ZBTB26, ZNF280C, NHEJ1, RCCD1, FUBP1, NDUFC2-KCTD14, TMEM183A, POLE3, ANP32E, EEF1D, NDUFS5, UBE2Q2, EBAG9, CHRFAM7A, GUSB, PRP4K, NIF3L1, PRPSAP1, ZFAND2A, IER2, QSOX1, PRKAG1, TCF12, TFAP4, FEN1, PSPH, NASP, SACM1L, STXBP4, TUBD1, ITFG2, ATG7, HOXC8, VDAC2, NUAK2, TM2D1, KEAP1, CCDC97, SNX11, TP53TG3C, OGT, NUP98, NAT10, RFC4, C1orf105, RPP40, WDR75, GRB2, PSMC4, OR4C46, HNRNPA2B1, ERCC3, GTF2A2, TMA7, ZFAT, NR3C1, EGLN1, ZFAND2B, YAF2, POGZ, CATSPERZ, BCL3, POLA2, SH3RF2, ZDHHC4, THADA, GGN, THG1L, ZNF574, ZNF780B, TCP11L1, GTF2H3, INTS3, MAD2L1BP, MRPL24, ATP5MC2, SKOR1, BTNL9, HUWE1, AUNIP, CLPTM1, FAU, NHP2, NPRL2, SQSTM1, ITPR2, FBXO28, SORD, TUBA1C, FEM1A, FARSA, ZNF500, SLC38A1, PRSS22, PHF8, SLC35B1, ERGIC3, DCAF12, IL27RA, CENPL, MRPL55, ANTXRL, SMC5, ARID2, SERPINH1, UIMC1, TARS1, RGS9BP, TOR3A, AMD1, DYNC1LI1, YIPF6, IER5, KLC2, SLC9A6, SOX2, INTS13, GNPDA1, DUSP22, KIF20B, HOXB3, SERTAD3, ZBTB47, DEDD, MKRN2, CDC14A, IFNGR2, DSP, PRDX3, DDX5, VAMP4, BCL2L13, BDNF, ANKRD27, YKT6, SLC71A1, STARD3NL, PDSS2, CDC7, MBOAT1, WDR87, NUDT4B, ATM, TMOD3, DPH6, TRMT61B, TIMM50, GNL3L, RAD18, TSACC, LSM14A, THOC3, FMNL3, ARF3, PXN, IREB2, HOXC5, DGLUCY, ZNRF2, HEATR6, ZFP14, PPIB, CDK5RAP1, OCLN, IST1, PATL1, CREB3L1, DHX9, ETV2, MRPL27, FBXO17, MRC2, ZBED5, ITPKC, TMED9, MAP3K10, DLAT, SRPRA, RBKS, DDX11, ATF7IP, APEH, SLC9A8, GTF3C5, LRRC28, GRHPR, IARS2, HES4, NTAQ1, PRR14, FJX1, RNF130, ANXA6, ZNF114, TMEM69, DMWD, RAB34, CCNT1, ZNF526, NONO, RNF2, LETMD1, MMD, SMAP1, HENMT1, RNF26, TOPORS, SNRPC, MIDN, TPM2, RPF2, ZNF764, THUMPD2, YARS2, FAM156B, RPA3, RACGAP1, B9D2, LPCAT4, YIF1B, ZNF234, RPL32, CLASRP, ETV6, TAF8, SP7, NUDCD2, ARF1, RBM27, RRN3, RPS2, PSMD4, LAMC2, RPL27A, TUBE1, CYP1B1, GH1, GTF3C2, DDX6, LUC7L, TDRD12, ZNF790, KPNB1, ETNK1, MRPL34, ARPP19, ZNF436, CBX5, DBNL, COX7A2L, GSK3A, PLEKHJ1, HDAC7, RNPS1, LIN9, SHC1, POLR1G, GMCL1, KIF9, DOT1L, DRC9, SNRPD2, MRPL42, EIF3B, HCFC1R1, NOL11, RHOXF2, SLC5A10, HARS1, ZNF575, MAPK8IP3, EPHA2, ANAPC7, HOXC10, COX19, ACOT11, C19orf25, GFOD2, DDB2, ANKRD13C, PCF11, DNAJC27, PRKCSH, BRPF1, UBE2J1, EDEM2, ZNF34, APIP, S100A11, C2orf42, FAM156A, PCNT, BMPR2, COMT, TALDO1, IRGQ, NPM1, ATXN1, IRF2BPL, PPP6C, NECTIN2, MRPS15, SIN3A, MEIS2, SMARCD1, UQCRC2, HBEGF, TWF1, PTCH1, NANOG, LAMC1, PDRG1, CHD1L, INAFM1, TTC17, SMYD5, WIPF1, DTNBP1, NRTN, ZBTB35, HNRNPA3, SPDL1, PSMA2, TMEM14C, CYSTM1, TXNRD1, PAK1IP1, KIF14, PIGF, UNC45A, SLC25A51, NSUN4, IER3, UBXN7, H3C4, C1orf53, RC3H1, FXYD5, SSU72, SMC1A, EEF1G, ZNF45, USP5, ABCA1, NAA25, STRAP, MIA, GPHRA, ZNF225, ISY1, SNRPA, MRPL53, CPSF1, SERF2, SCD, SMG9, YY1AP1, RAB26, TMEM116, COX15, SDC4, SRP9, SBNO2, CD247, SPECC1, UFC1, NAA60, CSDE1, ZNF449, CDK10, ADM, MYOF, ALG10B, PHRF1, EDEM3, TPM1, MEGF8, CHP1, OSBPL9, NME1-NME2, PRX, KPNA5, NXT1, DNAJC17, FSCN1, SMAD3, GIPR, ITPKA, PDLIM7, PRMT3, PTBP1, MTIF2, AQR, SUMF2, RPUSD2, PUSL1, EIF2AK4, RNF123, PLS3, CSNK1G1, KIRREL2, SERTAD1, DALRD3, RAB8B, ADCK1, PARS2, TLE1, COQ10B, ING1, H2AC21, TUBGCP4, CDIN1, ZNF43, RSL1D1, AGBL2, PSMD14, HIGD1A, C6orf52, TAF5, ZBTB46, QRSL1, PPP1R37, MRPL4, POLD3, TOB1, MAPK3, SP1, KNTC1, YWHAE, DPAGT1, TRPT1, AOPEP, CIBAR1, SUPT5H, PAPOLA, NDUFS2, RAD51C, SMIM15, INTS14, TYK2, RAD54L, TLE2, FCHSD2, MCIDAS, QSER1, IQUB, COX7A2, IVNS1ABP, CPSF7, ZNF322, CCNO, RREB1, ANAPC1, FBXL18, VEZF1, TAF7, TSR1, IFNAR2, MATCAP2, PRKD3, UBQLN1, PPIL6, RAB11A, HERPUD2, APC, SOCS3, EIF4B, ZNF263, VCF2, HCFC2, NCOR2, RBM43, NDUFA11, EEF2KMT, UQCC1, TRMT11, ARHGAP27, PGP, HDGF, FBN1, TPGS1, CSTF3, DEGS2, NIPSNAP3A, ORC3, NOTCH1, AKIP1, DUS3L, MRPL58, DPH1, DEPDC1, COMMD5, BCL9, CSTF1, SUMO1, CCDC7, NGLY1, KDM2A, PSMA5, CXCL8, RPS4X, AP4E1, LAMTOR2, PDCD5, THAP10, KRI1, LUC7L3, CIC, MTMR10, AP5Z1, BCAR1, KIF20A, KIF3B, PARP16, SDHAF1, FBXO22, TIPRL, EIF3K, ZNF33B, GSTO1, SMG8, MAFK, THOC5, ARPC4, OGFOD2, TSTD2, MRPS25, KANSL2, ZNF850, POLM, NDUFS8, DLX2, NR2C2AP, SCAPER, UBE2C, RAD23A, ZNF148, CFDP1, RUSF1, RRP7A, SHF, IQGAP1, CTNNB1, GCNT1, CARF, RABAC1, GFUS, PDCD11, MANEA, KHDC1, GTF3C6, HOXB8, NR4A2, GRAMD1A, WNK1, FBXW11, GARRE1, VPS72, FASTKD4, ZNF420, RPS6KA1, RBM22, GTF2H4, DUSP1, NOL4L, PCLAF, DIS3L2, H1-5, DDX39A, ATP5MC1, ANKRD13D, CDK13, SLC35E2B, PTP4A2, CDC42EP2, ULK3, XRRA1, CHST14, CTDSPL2, TUBB2A, NUP133, AAAS, MRPS34, MGME1, FOXJ2, SET, C1GALT1, EML2, SCAND3, URB2, TSLIG1, C1orf216, TRIR, DESI1, CDCA5, HOXB2, GORAB, RPS27L, TBC1D7, RBM14, H4C14, MDC1, PTGR2, SNRPE, TRIM25, COQ8A, KRT80, PHB1, CALM2, METTL16, ADAM10, C1orf50, SNAPC5, KIF11, STK10, TCF3, SUV39H2, C20orf96, RPL18A, AXDND1, LRP6, ZNF529, GPATCH4, KDM5B, CBX6, SHISA5, MTHFS, CCNB2, PURA, GCOM1, CCZ1B, ZNF599, DNAJA1, ALDH9A1, AAGAB, H4C15, NMNAT1, PPFIBP1, RPE, CBY3, RNF19A, SPPL2A, HOXB9, PPIL4, BTN2A1, CRIM1, GABPB1, CWC27, TNRC18, DOLK, CCNA2, PTCH2, ZNF546, ZBTB37, SEPTIN7, YES1, DNAAF10, HNRNPAB, SLC38A10, PFDN6, ME3, FLT4, C19orf47, MRPL9, CHCHD1, H2AZ2, TMEM214, RPL15, PI4KB, STIP1, DMPK, IBTK, SPTBN4, AKAP8, RPS13, EIF4A2, CHD2, ARF4, SQOR, AKAP10, LRRC20, RPL4, CALM1, RNF111, CERS5, PHTF1, PFAS, FBXO4, SETD9, EIF6, PFDN1, BRIP1, SEC11A, SUB1, DNM1L, TMEM222, EID2, NUSAP1, APOC1, CD44, MICOS10, ZNF487, BET1L, COPA, CCNC, WSB1, CDK5RAP3, ANKHD1, SKA2, RFX5, SLC25A44, MORF4L2, CHCHD10, CILK1, IP6K2, RPS6KA4, TMEM63A, RUMY2, SRSF6, UBAP2, EPB41L2, DPY30, PHYKPL, DHFR, ZNF346, ERLIN1, HMGCL, AEN, RNH1, NIPA1, ESRRA, UNK, PSMB4, KLF10, TMEM87A, CCDC91, APPBP2, MPZL1, C8orf76, TASOR, MDM4, TARDBP, RAB5A, WASF2, RPLP2, TRAF4, ATG2A, CARD8, DPYSL3, SPATS2, EME2, NAP1L4, HIGD2A, ZNF83, RPL7L1, AP1G1, METTL13, COQ7, TAF9, THOC1, H2BC5, JMJD4, GANC, RUSC2, NRM, LARS1, ZCCHC10, ZNF138, SEMA4B, TM2D3, SFT2D2, TOMM40, SLC17A5, SNRNP40, KLHL27, TIMM23, CNFN, ARHGEF2, RNFT1, TROAP, MAT2B, ZMIZ2, FAF2, NBEAL2, CARMIL1, CALR, RSF1, SRSF3, SPDYA, FAM120C, ZNF235, TAGLN2, AP2S1, COA1, BYSL, EGR1, CLK2, BUD13, CTPS1, ST3GAL2, PPP4R2, PGM3, IP6K1, PTMA, RIF1, PRPF3, SDF2L1, HBS1L, NCKAP5L, SPRED1, ADSL, ZFHX3, OTP, UBIAD1, CEP350, PYGO2, TRPC4AP, SPG11, PCNX3, UQCRH, SIX5, ZNF281, CIT, BAX, S100A13, ADPRS, AMN1, BIRC2, LYPD6, COPS8, FAM53C, NDUFA3, SURF6, ZNF205, UCK2, SDHAF2, MRPL20, APH1B, MEF2D, GNAI3, RALGPS2, TCOF1, SELENOT, FIRRM, WDR33, ZNF569, RBBP4, SLTM, UEVLD, PPP1R8, CEP57L1, RBMS1, HIRIP3, TNFRSF12A, OSMR, HMMR, MAPK6, KDM5C, STAM, NRG2, H3C1, SCAF1, GADD45A, SLC35A4, CCNE1, COG7, NDUFAF3, DCAF7, MTOR, FOXO3, AHCY, SLC50A1, SIRT5, NKAIN1, ITPK1, CDC42SE1, PPIA, VMP1, SLC2A13, MTG1, UBC, HJURP, NDUFA2, KIF2C, IQGAP3, OGDH, STK40, GSTA4, SMARCB1, ELK4, TBL3, VPS9D1, EMG1, H4C8, MTX1, RACK1, CHAC1, SEPTIN9, TMEM11, MYBL2, TTYH3, LRRK2, APRT, NPTX1, ZNF79, XPO1, GPN3, DCAKD, NEDD4, ACCS, CYBRD1, PUM1, ZBTB32, HNRNPLL, PSMC3, MAP7D3, GATAD2B, CSAD, MRS2, SOX4, PRCC, ZNF70, IFITM2, LHFPL7, MACF1, GART, CD2AP, NR6A1, MYO1C, PAGR1, MRPL10, NSUN2, BAD, NRROS, MUTYH, H2AC25, PPIG, LRRC57, CHEK1, ANXA4, HLA-E, XPR1, PPP1R9B, YWHAB, GTF2A1, NCOR1, S100A10, CHEK2, RUFY2, RAB6A, BLOC1S6, BRK1, C11orf68, PEX14, CREBZF, MGST3, PHIP, PDCD2L, EXOSC5, CDC42EP3, RMND5B, TRIM47, ZNF576, GPBP1L1, NPL, PURB, PSAT1, SEC14L1, RNASEH2C, TRIM38, URGCP, SCRN2, ZWILCH, TAF1D, KIAA1191, TNFSF12-TNFSF13, GBA1, TRIP10, ZMPSTE24, ECH1, RPL29, RPS9, CD59, GPHRB, STK11IP, NDUFB10, ZBTB7B, ZNF217, TARBP2, FLYWCH1, MED29, ODR4, TNPO1, KLHDC4, IQCH, RAF1, RPL37, CNPY3, ZNF839, TMEM167A, PMVK, ATL3, FZD6, DYRK1B, BLVRB, PTP4A1, ZNF226, ZNF517, TMEM123, IGFLR1, TDG, TGIF1, TP53BP2, SARS2, YJU2, LSR, PSMC1, ARPC3, AFG2B, CNOT8, TOP6BL, TFCP2, FBXO27, U2AF1L4, EED, DGCR6L, KRABD5, C2CD3, UTP14A, FANCD2, SETD1A, ADAMTSL4, EHD1, NFKBIB, SPRYD3, MBTD1, CCNK, EEF1B2, DPY19L3, STAMBPL1, RELA, RBM3, NOX5, B9D1, RANBP3, CCNB1, RBBP5, ERCC2, FAM161A, RRM1, MBTPS1, SFR1, ETV3, UGCG, ASCC3, GLG1, MRPS18B, MED9, XYLT2, BAHCC1, WDR4, CGAS, H1-4, DNMT3B, SUPT3H, NUAK1, NDUFS3, OIP5, NDST1, ZNF92, PRR11, PRMT1, SREBF1, SERTAD2, LSM10, TRAPPC3, PLAUR, CAD, NBPF11, SETDB1, H4C2, PRPF19, MAGOHB, EGFR, USP3, RBMX, CISD1, TVP23B, SLC19A2, TCEAL1, RPS19, PPIH, FAM8A1, DHX40, ZNF428, POLD2, TGFB1, MELK, FTH1, ASPM, PEX5, ETF1, URI1, CCDC90B, KCTD15, TFAP2A, MRTFA, G6PD, GTPBP3, ZDHHC7, BLM, UBE2Z, IFRD2, KNSTRN, ZNF284, MCFD2, MRPS12, SRP68, C19orf12, ZMYND8, H3C7, UPF2, FBXO9, NDUFS1, PIM1, MED13, B2M, ZNF607, TXNDC12, HDGFL3, RPL37A, GLCCI1, ARMC5, CRY1, UCP2, KBTBD2, FLOT1, SCAF11, TUBB8, CREBL2, ATOX1, NDUFAF1, ARHGEF19, UBA2, GOLM2, ZUP1, UBQLN4, CDKN2D, GPR176, PIAS3, DRAM2, XRCC1, C2CD5, AP3S2, ZNF627, FOXK1, PDIA3, RPS18, KIF22, GGCT, PIK3R2, RABGGTB, ZNF345, EIF3A, TPX2, AFF4, PAK2, CCND3, DNAJA3, DCTN4, FAM219B, CSNK1D, TBC1D12, ZRANB2, HSDL2, CCT7, MCL1, SF3B2, ZNF565, RALA, RAI1, ZNF224, CREB1, RNF213, RABGAP1L, NUDT19, NUDCD3, EIF3J, SEC14L2, FBL, CCT3, MGAT1, EXOC7, RFWD3, UBE2D2, DPF1, EIF3E, CCT8, NDC1, AKAP13, UBXN4, SMPD4, CATSPERG, CEP89, IRF3, CRB1, NAGK, CDKN1B, CEBPG, SNU13, RSRP1, RPAP3, MEAK7, INTS15, DDX27, DDX42, SRSF11, PRKCA, SNX14, MKRN3, UQCRFS1, CNPPD1, EIF3M, GNL3, NOLC1, CLK4, STAM2, PNO1, PHF12, ZNF354A, AIFM1, COX7C, IWS1, ZNF75A, DNA2, DPF2, GATD3, SLC38A2, HNRNPUL1, DCST1, COX6B1, NF2, HAX1, ORC1, NCOA3, FARSB, RHPN2, KRT8, RABIF, TUBB2B, FRMD8, TGFB2, OTUD7B, TPR, VDR, CD2BP2, NRDC, LRRC59, SPOP, ZNF461, STK17A, PBDC1, CACNB3, CDC42EP4, PPP1R18, CENPS-CORT, CDAN1, CTNNBIP1, GNB1L, PRDM1, SRM, ERI2, RIC8A, RTF1, MARS2, CIAO2A, MTF2, BCOR, LYPD3, EMC1, FBXO46, CEP19, USF1, LIFR, ELP6, LMLN, ZNF286A, ZSCAN31, RAPGEF6, ATG10, DAGLB, H2AC16, SART1, KHDC4, CALCOCO2, RANGAP1, PPP2R5C, TKFC, ZBTB3, NIPA2, MTA2, UQCC4, KIF2A, CPNE8, PLA2G4A, TRAP1, KIF3A, NOTCH2, AMPD2, COA4, ECI2, NUP160, TMEM39B, ETHE1, ERCC1, EIF1B, TUBB, C11orf24, FAM120AOS, HMGCR, MICA, FBXO42, SDHAF4, CDC5L, USP32, EMC4, ALDH3A2, TEF, RBM5, UQCR11, TXNL4B, QPCTL, MAP3K7, NDUFA13, COX11, POLDIP3, PLEKHO2, NCKIPSD, RALY, GTPBP4, LDHB, SNF8, ABL2, ZFP36L2, GXYLT1, YDJC, SFN, PRUNE1, GTF2F1, PEMT, WTIP, TGIF2, AVEN, MMACHC, SLC1A3, PNKD, UBB, MTFMT, PPP1R14B, FAM50B, TAF1, KLHL12, ZNF383, CEP250, POGK, TMEM67, NUDT17, PSMD8, LMAN2, ZNF180, SLC27A3, GOSR2, ZC3H4, UBL7, ZNF221, CLHC1, PRRT3, FAM114A2, ASH1L, CBX1, PCBP2, AURKA, USP16, IMP4, ANXA7, F2R, PRR7, GCNT2, MPV17, H2BC17, RHOXF2B, ZNF638, ZNF146, LIX1L, RAMAC, TIPIN, CHST12, NGRN, GCHFR, VCL, ZDHHC12, UBE2D4, TBX18, DGCR8, BLCAP, OXSR1, NFE2L2, HIPK3, HORMAD1, ZNF283, CAPRIN1, PGAP1, CDKAL1, RANBP1, ALDH1A1, GANAB, BUB3, TOB2, HSCB, ZNF227, GPATCH1, IGF1R, BICD1, CAPNS1, ATAD3A, ATAD2, USP45, PCGF6, EXOSC7, RUNX2, EPN3, PRR13, TRERF1, RNF220, CAMSAP2, TSPYL2, AAK1, ICE2, ARRDC3, RPS16, FOXH1, FBXO38, PHLDB1, ZNF668, PANK3, ALKBH5, FGGY, PPP1R11, RPS28, MSH2, ACBD6, PNPO, NAXE, URM1, PHF3, PTPRA, PRPSAP2, CAPN1, UQCRC1, ITPA, PHC1, NT5C, MBD3, TSTD3P, UBR5, TRPM7, DYNLRB1, PHF14, EXOC8, TRMT1L, MEIOC, ZFP41, ARMC9, NFE2L1, MEMO1, C16orf95, MAD1L1, WEE1, GAPDHS, POLR1B, RBM42, FANCG, TP53INP2, PNRC2, YAE1, MTCH2, AMIGO2, MRPL18, RTN2, MRPL48, RPL13A, CEP57, DLGAP1, NPC1, POLR3K, IFT70A, CCDC124, GOLGA5, LANCL2, PPP5C, DOHH, VASP, ASF1B, RNF44, PRSS23, ENTREP3, MEAF6, POU2F1, CDK11B, CBX3, HEY1, ZMYM1, SNRNP35, POLR3C, PARN, ARID3B, ERF, CAPN2, BCAM, RPL36A-HNRNPH2, PDIK1L, POLG2, KLF16, CCAR1, DNAH5, MYC, MRPL11, DDX3X, PLEKHF1, TMEM9B, ILF3, XRCC5, IMP3, KLHL22, ZNF771, RELB, BCKDHA, YAP1, ACTR2, BSG, DRC4, RPLP1, SERBP1, ZNF566, LHX2, LBR, FYRD1, PRDM7, GSE1, UBXN1, MRPL38, ASXL1, PRELID2, GSS, CCDC43, TMEM79, MTRFR, SETD5, THAP7, PC, ATPSCKMT, CKS2, ZNF222, FAM111A, NOTCH4, NCAPD2, ZNF585B, PDE4DIP, VPS26A, BRMS1, CIB2, DNAJC16, IGF2BP3, PPM1D, SOS1, EFTUD2, CLN6, FAAP100, ZNF793, MXD3, CNOT9, CHCHD2, MROH8, TOP3B, FAN1, SYF2, PRMT6, UNG, TIGD1, SPRY4, FGFR1OP2, SNAPIN, BOLA1, LTAP1, FLNB, ATXN1L, UBP1, THUMPD3, RTL8A, H2BC21, H3-3A, ZNF770, TLK1, PTRHD1, RNGTT, PSMA1, PBLD, PFDN5, NECAP1, TBC1D31, XPA, GPAA1, SP2, DSTYK, PSMA4, DDX50, ZNF527, USP19, LCMT1, C1orf21, ZFP30, SLC17A8, FDPS, MAP2K3, MYL11, DDX59, ZNF598, GABPB2, INO80, TBCB, ZBTB4, WNK3, SLC5A6, SMAD6, HM13, KIF5B, ZNF19, SZRD1, FBXL4, SUCO, RMDN3, TMEM14B, SHKBP1, MKI67, ANKRD33B, HFE, RBM39, CCDC12, ARFGAP2, BBC3, ZNF780A, TONSL, HAPSTR1, SH2B1, ZNF292, FAM20B, TPM3, SPC24, TMEM223, SLC25A45, KCNMA1, SMG5, RCC1, USP42, HINT1, PKN2, MYL12B, CDC73, PDCL, HAUS5, ZBTB5, HMBS, SPAG4, CYB561A3, MED15, CEP20, TBCC, RPS8, TMED4, MSANTD3, STRADA, TCTA, ZNF567, ZNF829, TFR2, SINHCAF, AKT1, IFT140, CYRIB, RBM8A, MAPKBP1, MAPK9, GSTP1, CELF1, DAG1, HIVEP1, TMEM170A, EZH2, TYW5, PARK7, RASAL2, MRPL22, PARP1, SNX13, RPSA, SCYL3, FTSJ3, SNAP29, PRC1, PFKM, UBE2Q1, THUMPD1, PCDH1, ENSA, ZFP36, PAQR7, RNMT, DDX21, ABCF1, CDC20, LDLR, PCGF1, RPL22, NIBAN1, PPP1R15B, TRMT112, HSPE1-MOB4, DDOST, SPG21, RPTOR, NUP153, PLK1, AKAP1, ARMC8, GPR19, RLIM, ZNF524, DIS3L, PEPD, STMN1, MANBAL, NDUFA7, APH1A, ACTR1A, SLC11A2, POLR1C, LRRFIP1, TTLL9, SLC1A5, MIIP, ZNF687, RUBCN, RPL3, PSEN1, SNAP23, RPS6KB2, RBMX2, TMEM50A, EID2B, POU5F1, TNFAIP8L2-SCNM1, PIGO, H1-2, MYCBPAP, MRPL51, EIF1AD, ATP5MJ, VPS39, TMEM219, DECR2, MTHFR, PAFAH1B3, AHNAK, WDR53, ALDOA, MAP2K1, BCDIN3D, PAF1, VGLL4, SRP14, HOXC9, HOXB7, GMEB1, GOLGA1, CGN, UACA, SNX3, NSD1, DNMT1, CENATAC, TMEM109, MXD1, TSPAN4, UBLCP1, KMT2A, TBC1D2, RPS17, COQ8B, IFNAR1, UBE2S, HSP90AA1, VSIG10, HNRNPK, H2AC20, TOR1AIP1, GRAP, STK3, ALG13, POP4, TP53BP1, CFAP36, TFAM, BNIP2, PIKFYVE, CLPX, BHLHA9, MMADHC, ALKBH6, TRIP11, SMIM7, HNRNPL, CENPO, ZBED8, CLIP3, TIMCC, HSPA6, HNRNPR, PMS2, NFU1, SYDE1, LCMT2, MIER1, GCN1, PIF1, SON, ZNF302, MCCC2, DMXL2, CCDC83, LRTOMT, PJVK, GPI, PRRG2, SMARCA4, THRAP3, IGFBP6, RUSC1, KRTCAP2, CREBRF, ANP32B, EIF2AK1, TMEM138, LMNTD1, ZNF568, CCNF, MRPS23, ZNF260, SCNN1A, LRCH3, TUBGCP5, ARHGAP12

Column: MOL2-11-696-s010.xlsx-Supp_Table_9-Unnamed_1
Genes (37): CCNB1, TAF9, RAD18, DNMT3B, RELB, ENO1, BCL10, RFC4, AKT2, PIK3CD, PIM1, TAF5, ALDH1A1, CCNA2, MAPK1, AVEN, AURKB, CCNT1, H2AZ2, CCNE1, HELLS, IGF1R, CCNB2, HDAC7, PGM3, ACTN1, IARS1, MCL1, ATP5MC3, ATF6, TUBE1, RPA3, EGFR, VDR, AXL, EIF3K, G6PD

Column: MOL2-11-696-s010.xlsx-Supp_Table_10-Supplemental_Table_10_Genes_in_common_between_p53_and_AcH3_ChIP-seq
Genes (778): ADAMTSL4, MAP3K10, MAP2K1, KRTCAP2, ADSL, KRT8, ZNF527, MRPL55, ECH1, MRPL48, KAT6B, PSMB4, MMADHC, ZNF354A, BAD, SNRPA1, NBEAL2, OTUD7B, DEGS1, IVNS1ABP, SNUPN, VPS45, TBC1D31, PTPRA, LIFR, SIRT2, SNX33, ETV2, DDX41, FAU, MAPK1, BAG5, RAD54L, ZNF217, EGR1, AMIGO2, ZNF629, TSLIG3C, GOLGA1, NMNAT1, SMARCAL1, MAP4, PRSS22, ZNF829, TAF5, FAM156A, GFUS, PMS2, CALM2, SLC35B1, UGP2, C19orf47, HOXC5, ZNF428, DDX47, FLYWCH1, RAPGEF3, NECAB3, IER2, UQCRC1, PDE4DIP, SOAT1, SF3B4, PCGF6, DYNC1LI1, APEH, ZNF181, TOP3B, USP3, VDAC2, SUCO, COX7A2, NOTCH3, KCNN4, YDJC, SETDB1, TFCP2, ACAD9, MEAK7, NVL, HERC1, ERCC3, ZNF292, CDK5RAP3, NDUFC2-KCTD14, WASF2, MIA3, AKT2, DLGAP1, ENTREP3, FBXW11, H4C2, RAP1GAP2, EED, NRG2, ZNF565, GRAMD1A, UQCC1, CAPN1, TRIM41, GPATCH4, PRPSAP1, NSUN4, IVD, DPF1, TSLIG3B, AAGAB, MTHFR, TPX2, NPM1, TOR1AIP1, GMCL1, PIGU, DUSP22, HNRNPR, LRFN3, PSMD8, CBFA2T2, ZNF227, AFG2B, GSS, POGK, ZNF546, CDK10, ALG10B, MED9, PSMC4, KLC2, THOC1, HES1, VRK2, MYC, STX6, POU5F1, TPR, PIKFYVE, LUC7L3, RPLP2, DPP8, PAK4, KIF9, MTIF2, NDUFA3, ATXN1L, TRIM59, CLK2, TAF8, RBM42, EDEM2, IER5, IWS1, KLHL12, RAB6A, ACTB, RPAP3, EXOSC5, ZNF793, IGF1R, IDE, NCKAP5L, INO80, WDR83, PPP1R37, SRP9, BTAF1, SPRYD3, HAUS5, TMEM267, RPL22, SOS1, POLM, ERF, NHP2, SEC11A, NIPA2, HOXC9, ZNF567, UQCRFS1, TNFAIP8L2-SCNM1, KIF20B, KIF11, SNRPD3, C1orf35, SETD9, SCYL3, ZNF598, CLASRP, AHNAK, MKRN3, HELLS, TRPC4AP, AMBRA1, ARPP19, UBE2L3, CDKN1B, ZNF420, AKR1A1, SCAF1, PFAS, AURKB, ARRDC3, KIF3B, ZNF570, LBR, DDX5, GOLGA5, BIRC2, XPA, NR2F2, RCCD1, ZNF260, ACOX1, EPN2, CDC73, ZNF284, CDK11A, PEPD, TXNRD2, VAMP4, RPF2, UBR4, PPRC1, GON4L, PIK3CD, HIRIP3, PROSER3, SLC5A10, UBXN1, CHRFAM7A, XPO1, CHEK1, ZFP14, TARS1, ALDH1A1, RPTOR, SPAG9, DEDD2, NOTCH4, PDLIM7, SLC9A8, PPP1R11, SH2B1, C19orf25, CCDC97, PKN2, ZNF92, SARS2, ATG2A, DPYSL3, LSM10, RPS2, MEMO1, ZFP82, HERC4, RHPN2, RSF1, ZFAND2A, DNTTIP2, ZNF461, THAP10, SSRP1, QPCTL, DEGS2, RLIM, LSM14A, TUBD1, MUTYH, ZDHHC12, SDHAF4, RPL27A, DYNLRB1, TAF6L, EEF1G, KNSTRN, S100A10, AAK1, CDCA5, MTG1, CDC42EP3, LMNA, RIF1, TXNDC12, TAF9, HIPK3, FBXO17, SKA2, FAN1, SPRED1, METTL25B, TMEM183A, RNF168, COPS8, IRF2BPL, DBNL, EIF1AD, YAE1, INTS3, WDR75, RUBCN, AXL, AVEN, SMAD6, SOX2, PPP1R10, ME3, CILK1, RAMAC, COQ8B, ATP1B1, NGRN, TMEM128, RPL13A, GAPDHS, DEPDC1, GATAD2B, SOCS3, FSCN1, ALKBH6, SMG5, NPRL2, PHF8, MED29, WTIP, NFIC, ARHGEF1, NUAK1, RPS6KB2, KIRREL1, MON1B, ZNF574, ZNF585B, WDR87, OSTM1, EML2, ATAD3A, GXYLT1, BAHCC1, ZNF235, AP2S1, MRC2, CLIP3, CDK13, EML4, PAF1, ZNF607, ZBTB4, FAF2, PLAUR, ATP5MJ, KIF3A, FOSB, SPOP, H2AC16, SNX14, LZTR1, NIPSNAP3A, LARS1, GSE1, PFKM, HDGFL3, CEP350, MSANTD3, UBXN7, NRROS, RNFT1, CACYBP, C1orf53, CDC20, STK17A, PURB, PAPOLA, COXFA4, PTP4A1, ETHE1, CCNC, SAMD4B, GLG1, GIPR, VDR, H1-2, U2AF1L4, PDCL, CHCHD2, CIC, FBXO28, TBCC, HARS1, ZDHHC7, RPS17, TBL3, USP19, AMD1, H3-3A, CDK11B, ZNF224, ZNF33B, TIMCC, FANCI, RPL18A, GBA1, ATP5MC2, NRDC, SBNO2, TRMT1L, EIF3K, RABAC1, FAM8A1, DNAH5, CBX6, VGLL4, DNAJC16, RMDN3, RALA, RNH1, PRPF3, PRDX3, PAFAH1B3, CNOT8, CCDC142, NOX5, MRTFA, TRAF6, C1orf56, NAT10, TAF6, HNRNPUL1, THAP7, OAZ2, THADA, PC, METTL4, DCST1, RFX5, CYRIB, MRPL24, ASCC3, FBXO27, CHCHD1, BAX, YIPF6, UCK2, TTLL9, USP42, OIP5, SLC27A3, ZNF780A, ADAM10, APC, QSOX1, FBL, ARHGEF2, POGZ, CCDC90B, DRAM2, IARS1, NDUFA2, H4C15, CNFN, TCF3, TIMM50, CDK5RAP1, SNF8, ZNF354B, SLC2A13, TOMM40, UCHL5, YIF1B, HJURP, CLPTM1, CREBRF, RALGPS2, SCAMP3, B4GALT3, CCNE1, CSDE1, TIPRL, ZNF517, GPATCH1, SUPT3H, USP1, ZNF280D, RPUSD2, SLC38A2, MTX1, FLT4, PRRT3, LAMC1, PPP1R13L, FBXO38, SAMM50, SF3B1, ZFP36L2, TBC1D7, FADS1, C19orf12, TBC1D2, RTF1, RMDN2, TRIP4, PDCD5, MRPL58, TMEM223, FTSJ3, MEIS2, GNG7, MAD2L1BP, MELK, NOL11, RRM1, TUBGCP5, ATAD2B, SNX1, ATF6, HCFC1R1, TRIM47, BCL10, ELK4, ABL1, PLEKHJ1, PUM1, MCL1, NOP16, GNAI3, AP1G1, EHD1, MAPK8IP3, TRERF1, ZNF230, MCRS1, EDEM3, ZFP30, BORCS8-MEF2B, DUS3L, TSPAN4, HSPE1-MOB4, TIGD1, BLOC1S6, ACBD6, SLC5A6, KIF2C, GCOM1, CBX5, DNA2, HEY1, FASTKD4, CSNK1D, CCDC6, LTO1, TIMM23, NSD1, PKM, PRR14L, SELENOW, GRB2, POP4, THOC5, MPC2, LMAN2, AAR2, TFAM, NOTCH2, MAGOHB, GOLM2, ZNF507, PARP6, LANCL2, DMXL2, CSAD, GALNT10, NBPF11, SLC1A3, CAPRIN1, EID2, CENPS-CORT, RPRD2, DOT1L, JTB, NFKB2, DNMT3B, VEZF1, PRX, DHX35, MGAT1, NBPF4, NCKIPSD, GRHPR, OSMR, PFDN1, VMP1, DSTYK, TOMM5, SNX3, IER3, SRP14, RAD52, LUC7L, ABL2, CSNK1G1, LAMC2, CCNB2, GLCCI1, S100A11, MCM9, NEDD4, EIF4G2, GTF3C6, UBE2Z, ZNF569, EGFR, INAFM1, LRRK2, ANKRD13D, RPP40, EID2B, HIVEP1, SUPT5H, GORAB, METAP2, PRR7, CCND3, SFR1, PSMD1, COPS2, ELP6, RBMX, RPL3, KDM5B, COIL, ZNF500, H3C4, CDCA8, USP45, ZNF410, KDM5C, KLHL22, ZNF226, TGFB1, TOPORS, CREB1, PPIG, SHF, USP32, NOTCH1, AIFM1, SNRPE, RNF123, FAM156B, CHD2, FAM114A2, LHX4, EZH2, C1orf105, SCAND3, CCNA2, ZNF180, IGF2BP3, TFAP4, BCDIN3D, ARHGAP11A, YWHAB, MGA, FBXO46, ZNF770, SMPD4, CATSPERG, UBA2, TGIF1, FRMD8, XTBD1, DNAJC27, LYPD3, UACA, CTDSPL2, C1orf21, NCOR2, NUDCD3, CHEK2, ZNF221, SMC1A, ZNF283, WDR33, VPS72, DOHH, DLX2, SNRPG, ALDOA, PTCH1, BCL2L1, BRPF1, TARDBP, BCL3, SCAF11, ZFP41, TRIM25, SLC35E2B, YWHAE, MCFD2, TCAIM, KBTBD4, NOL4L, PLEKHO2, BCL2L13, ITCH, METTL18, ZNF234, NT5C3A, STAMBPL1, USP47, THG1L, KIF2A, STRADA, COX19, TSEN15, SDHAF1, GEMIN7, PRCC, AP5Z1, SPTBN4, SLC50A1, COPA, S100A13, DHX9, NANOG, TOR3A, BUD13, HSDL2, PHLDB3, FOXH1, ZNF839, ZNF19, MED15, LPCAT4, ACTN4, KCNMA1, CLNS1A, TEF, ZNF599, AKT1, PPP1R15B, RPL7L1, CEP89, SFT2D2, SLC3A2, MAFK, SLC19A2, TRIM37, ERCC1, INTS15, YKT6, ENO1, STMN1, CCNT1, ANGEL1, RACGAP1, C20orf96, STT3B, SPAG4, OPA3, WDR55, METTL13, CEBPG, CDK2AP2, APPBP2, RAD23A, CBX1, ST3GAL2, ADM, RPS16, CTNNB1, SS18, WDR12, UBAP2, NTAQ1, DYRK1B, CCNB1, ZCRB1, NHEJ1, SPECC1
